Paper: PMC11165785 (part 4 of 4)
Source: Rummagene, which extracts columns of genes from supplementary tables. Genes are given as human symbols even where the study used another organism, and not in the table's order.

Column: 40246_2024_629_MOESM1_ESM.xlsx-Table_S9-Unnamed_10
Genes (39): ACKR1, ACKR2, ACKR3, ACKR4, AXL, CALCRL, CCR1, CD44, CDH11, CDH5, CXCR4, EDNRA, EDNRB, EGFR, FGFR1, FGFR2, FLT1, HAVCR2, IGF1R, INSR, KDR, LILRB3, LRP1, LTBR, NUCLEOLIN, PDGFRA, PDGFRB, PLXND1, PTPRC, SDC1, SDC2, SDC3, SDC4, TEK, TLR4, TNFRSF12A, TNFRSF14, TNFRSF1A, TNFRSF1B
